Paper: PMC4184842 (part 1 of 2)
Source: Rummagene, which extracts columns of genes from supplementary tables. Genes are given as human symbols even where the study used another organism, and not in the table's order.

Column: pone.0109533.s006.xls-Table_S3-Unnamed_1
Caption: Microarray analysis identified 232 non-redundant entities in CLL (188 upregulated, 44 downregulated; **Table S3**)  IL-4 targets in CLL and comparison of their responses with those in NBC. (XLS)  Click here for additional data file
Genes (189): ABCA1, ABCC8, ABCG1, ADAP2, AKAP4, ALOX5, ANKRD33B, AP1B1, AQP11, ARHGAP18, ARHGEF17, ATP2B1, ATPAF1, AUH, BCL6, BDH2, BLOC1S6, C12orf76, C19orf33, C3orf18, CABIN1, CARD9, CASP10, CASP3, CCL17, CCR2, CCR7, CD200R1, CD79B, CD83, CDC45, CDH1, CEACAM1, CEMIP2, CEP68, CFAP251, CHSY1, CIITA, CISH, CLCN5, CLDN1, CLEC4A, CLMB, CXCR3, DACT3, DIPK1A, DNAAF11, DOCK10, EGR3, EIF2AK4, ENC1, ENPP1, EVI2A, FCGBP, FCRL2, FGR, FRY, GABRA3, GADD45B, GAS6, GCSAM, GFI1, GIT2, GNG2, GNG8, HEMK1, HIPK2, HOMER2, HS3ST1, HSBP1L1, HYCC1, ICAM1, ICOSLG, IGFBP4, IL2RA, IL4I1, IL4R, INSM1, IQSEC1, JUN, KIF15, KLF10, LAPTM5, LILRB1, LILRB2, LIX1, LNPEP, LRP4, LRRFIP1, LRRN1, LY75, LY86, MELTF, MFSD12, MGAT1, MGME1, MKNK1, MNDA, MOB3C, MS4A1, MTCL1, MYO5C, NABP1, NCF2, NECAP2, NFIL3, NFKBIZ, NGEF, NR4A2, NR4A3, OCEL1, ORC6, PALLD, PCED1B, PFKFB2, PFKP, PHEX, PHF20L1, PIGR, PLD6, PLEK2, POU2AF1, POU2AF3, PPFIA3, PPM1K, PRDM15, QSOX1, RAB30, RASGEF1B, RASL10A, RCSD1, RGCC, RGS11, RIPOR2, RMI2, RNF125, RNF19A, RPS6KA2, SCN4A, SERP1, SGSH, SIDT1, SIGLEC10, SLA, SLC24A3, SLC26A11, SLC30A4, SLC37A3, SLC39A8, SLC41A1, SLC47A1, SLC5A12, SNX8, SOCS1, SPAG1, SPINT2, SREBF1, ST8SIA4, STAMBPL1, STK17B, SUSD2, TBC1D8, TBXAS1, TCF7, TESMIN, TKTL1, TLR10, TLR7, TMEM273, TMEM71, TMTC4, TMX4, TRABD2A, TREML2, TRPM4, VAV2, VDR, VMP1, VSIG10L, WDFY4, WHRN, WNT11, WNT5B, XBP1, ZBTB8A, ZC3HAV1L, ZNF107, ZNF443, ZNF680

Column: pone.0109533.s005.xls-Table_S2-Unnamed_1
Caption: proof of the validity of our microarray study. The complete list (cut-off 2-fold, p<0.05 (**Table S2**)  Differential basal gene expression levels between CLL and NBC. (XLS)  Click here for additional data file
Genes (1067): AASS, ABCA3, ABCA6, ABCA9, ABCB10, ABCC3, ABCC8, ABCG1, ABHD6, ABLIM3, ABR, ACRBP, ACTN1, ACTN3, ACVR1C, ACYP2, ADAM29, ADD2, ADD3, ADGRA3, ADGRG5, ADRB2, ADTRP, AGBL2, AGO2, AGPAT5, AHI1, AJUBA, AK2, AK8, AK9, AKAP7, AKT2, ALDH5A1, ALKAL2, ALOX12, AMDHD1, AMPD2, ANGPT1, ANK3, ANKAR, ANKRD16, ANKRD33B, ANKRD42, ANKRD9, ANO6, ANP32A, ANP32D, ANXA3, AP2B1, AP4S1, APOBEC3G, APOBEC3H, AQP10, ARAP2, AREG, ARG2, ARHGAP18, ARHGAP22, ARHGAP32, ARHGAP44, ARHGAP6, ARHGEF10L, ARHGEF5, ARHGEF9, ARL4A, ARL4D, ARMCX2, ARNT, ARRDC2, ARRDC3, ARRDC4, ARV1, ASAP1, ASAP2, ASB13, ASPH, ATG101, ATOX1, ATP2B4, ATP5PB, ATP9A, ATXN1, AVIL, B4GALT1, BAMBI, BANK1, BASP1, BBC3, BCAS1, BCAS4, BCL2L11, BCL7A, BCR, BDH2, BEND3, BEX1, BEX3, BHLHE41, BKGD, BMAL2, BMF, BORCS5, BRD3, BSPRY, BTBD3, BTLA, BUB3, C19orf18, C1orf115, C1orf198, C1orf56, CA2, CA5A, CABLES1, CABP5, CACNG6, CALD1, CALM3, CAMK1D, CARF, CASP10, CAVIN2, CBR3, CBX7, CCDC102A, CCDC121, CCDC3, CCDC30, CCDC42, CCDC68, CCDC71, CCDC85A, CCDC88A, CCDC9B, CCNJL, CD109, CD1A, CD1C, CD22, CD24, CD248, CD27, CD34, CD38, CD80, CDC42EP3, CDCA7, CDK14, CDK6, CDKL3, CDKN1A, CDKN2A, CEACAM1, CELSR1, CEMIP2, CERS6, CFAP126, CH25H, CHD2, CHDH, CHST15, CHST2, CHST8, CIDEC, CKAP4, CKLF, CLC, CLCF1, CLDN5, CLEC1B, CLIP2, CLN5, CLU, CMTM6, CMTM7, CNKSR3, CNN1, CNR2, COA3, COL9A2, COL9A3, COQ7, COQ9, CORO2A, CORO2B, CPA3, CPEB1, CPNE5, CR1, CR1L, CRACD, CREB3L2, CREM, CRTC3, CRYBG3, CRYGD, CRYZL1, CSGALNACT1, CSNK1E, CSTF3, CTDSPL, CTIF, CTLA4, CTSA, CTSZ, CXXC5, CYRIA, CYRIB, DAAM1, DAB2, DBNDD2, DCAF5, DCBLD2, DCP1B, DDIT4, DDX21, DEFA3, DEFA4, DENND1B, DENND3, DEPDC1, DHRS3, DHX37, DIPK1A, DIPK1B, DIRAS1, DISC1, DLGAP4, DLL1, DMC1, DNA2, DNAH2, DNAH8, DNAJB2, DNAJB4, DNAJC30, DNAJC5B, DNAJC7, DNASE1L3, DNM3, DNMBP, DNMT3B, DOCK7, DOK7, DPF3, DPPA4, DRC11, DRC9, DSE, DSP, DST, DTX3, DTX4, E2F1, E2F5, E2F7, EBF1, EBI3, ECI1, EFHC2, EFNA1, EGF, EGFL7, EGLN3, EGR2, EHD3, EID2B, EIF2AK3, ELAC1, ELAPOR2, ELK3, ELL2, ELL3, ELMO1, ELOVL7, ENAH, ENDOU, ENKUR, ENPP5, ENTPD7, EPB41L2, EPHA10, EPHA4, EPHB6, EPO, EPOR, EPS8L2, ERG, ERLN, ERRFI1, ESAM, ESR2, ETV3, EXO1, EXOG, EYA2, F13A1, FAH, FAM114A1, FAM131A, FAM153A, FAM161A, FAM169A, FAM209B, FAM241A, FAM81B, FCGR2A, FCGRT, FCHO2, FGD4, FGF9, FGFBP3, FGR, FHDC1, FHIT, FHL1, FHL2, FILIP1L, FLT1, FMOD, FNBP1L, FRY, FSTL1, FTH1, FTHL17, FURIN, GAB1, GAB2, GADD45B, GAMT, GAPT, GAS2L1, GATA2, GATA6, GCHFR, GCLC, GCNT1, GCSAM, GDF7, GDPD5, GFI1B, GGA1, GGTA1, GLI1, GMPR, GNAQ, GNAS, GNAZ, GNB4, GNB5, GNG11, GNPTAB, GOSR2, GP1BA, GP1BB, GP6, GP9, GPER1, GPLD1, GPR146, GPR15, GPR183, GPR65, GPSM1, GPT2, GRAMD1A, GRAMD1B, GRAP2, GRB10, GRB14, GSN, GSTP1, GTF2H4, GUCD1, GUCY1A1, GUCY1B1, GYPC, H1-5, H2AC20, H2AC21, H2AC6, H2AC8, H2BC12, H2BC21, H3C10, H3C2, H3C7, H4C13, H4C2, H4C3, H4C4, HACD1, HBE1, HCN3, HDC, HDIP1, HECTD2, HEG1, HES1, HESX1, HEXIM2, HGD, HHAT, HIF1A, HIP1R, HIPK2, HIVEP2, HLA-G, HMGB2, HMOX1, HOOK2, HOXA5, HPGDS, HS3ST3B1, HSD17B4, HSPA12A, HSPA2, HTR3A, HYLS1, ID3, IDI1, IER2, IFNLR1, IFRD1, IGF1R, IGF2BP2, IGFALS, IGFBP4, IGSF3, IKBKE, IL17RB, IL24, IL3RA, IL6, IL6ST, IMMP2L, INAFM2, INF2, INKA1, INPP5F, IQSEC1, IRF2BP2, ITGA2B, ITGA4, ITGB1BP2, ITGB3, ITGB5, ITM2C, ITPKA, JAM2, JAM3, JCHAIN, JUNB, JUP, KATNAL1, KBTBD3, KCNA5, KCNG1, KCNH2, KCNN4, KCTD11, KCTD3, KDM4C, KDM6B, KHDRBS2, KIAA1586, KIF15, KIF21B, KIF5A, KIT, KLF3, KLF5, KLHDC9, KLHL32, KLHL9, KNL1, KPNA2, KREMEN2, KRT86, KSR2, L3MBTL3, LAG3, LAIR1, LAMP5, LAPTM4B, LARGE1, LAT2, LAX1, LBR, LCE3C, LCN2, LEAP2, LEF1, LGALS12, LGALSL, LGMN, LHPP, LIN7B, LIN9, LIPC, LMNA, LMNB1, LMO7, LONRF3, LPIN1, LRCH1, LRRC1, LRRC36, LRRFIP1, LRRN1, LSM14B, LSMEM1, LTBP1, LY6G6F, LY86, LYLDT1, LYPD6B, LYSET, MACC1, MACF1, MACROD2, MAP1A, MAP2, MAP3K6, MAP3K7CL, MAP3K8, MAP4K4, MAPRE2, MARCHF2, MAX, MBOAT2, MCOLN2, MED7, MEIG1, MEIS1, MELTF, METTL8, MEX3B, MFAP3L, MFSD1, MFSD8, MGAT3, MGLL, MIA, MIA2, MILR1, MINDY1, MINPP1, MLXIP, MMD, MMP11, MMRN1, MNMIP1, MOB3B, MOSMO, MOSPD2, MOXD1, MPEG1, MPIG6B, MPL, MPP1, MPRIP, MPST, MREG, MRNIP, MRPL43, MS4A1, MS4A14, MS4A2, MSRB3, MT-CO2, MT-CO3, MT-CYB, MT-ND1, MT-ND2, MTARC2, MTFP1, MTIF2, MTURN, MYADM, MYCT1, MYLK, MYO1B, MYO1G, MYOM2, MYZAP, NAV2, NCOA4, NDFIP2, NDRG4, NDST1, NDUFAF1, NEDD4L, NEIL1, NEK3, NEK6, NET1, NETO2, NEURL1B, NEXN, NFE2, NFE2L3, NHLRC4, NKAIN2, NLN, NME4, NMNAT1, NNMT, NOD2, NOSIP, NOTCH2, NOX1, NPHP1, NPHS2, NPR3, NR1D2, NR4A1, NR4A2, NR4A3, NREP, NRGN, NRIP1, NRM, NSF, NSMCE1, NT5E, NT5M, NTRK1, NUDT6, OBSL1, OCLN, OGT, OIP5, OR2W3, OSBPL1A, OSGEPL1, P2RX5, P2RY12, P2RY8, PAG1, PAGE5, PALD1, PANX1, PARD3, PARM1, PARVB, PARVG, PBX1, PCSK6, PCYT1B, PDCD1, PDE2A, PDE4A, PDE4B, PDE4D, PDE5A, PDGFC, PDGFD, PDIA3, PDK1, PDZK1IP1, PEAR1, PEBP1, PEX11A, PEX12, PEX14, PF4, PF4V1, PFDN6, PFN4, PGK1, PGRMC1, PHF20, PHF6, PHGDH, PHIP, PHLPP1, PHTF1, PIGR, PIGV, PIK3C2B, PIM1, PIP4K2A, PITPNM2, PLA2G12A, PLAAT1, PLAG1, PLD4, PLEKHG4, PLTP, PLXNC1, PMAIP1, PMEPA1, POM121, POMGNT2, POU4F1, PPBP, PPFIBP1, PPM1J, PPM1L, PPP1R14A, PPP1R18, PRDM4, PRDX2, PREPL, PRKACB, PRKAR2B, PRMT2IP, PRMT6, PRNP, PROS1, PRXL2A, PSD3, PTCRA, PTGS1, PTPN18, PTPN2, PTPN22, PTPN7, PTPRF, PTPRG, PTPRK, PTPRN2, PWWP2B, PXDC1, PXDN, PYHIN1, QTMAN, RAB34, RAB37, RAB3C, RAB43, RAD51, RADIL, RADX, RAPGEF3, RASGRF1, RASL11A, RBAK-RBAKDN, RBM47, RBPMS2, RCAN3, RECQL4, REEP2, REPS2, RETREG1, RFX2, RGL3, RGS1, RGS16, RGS18, RGS2, RGS6, RHBDF2, RHD, RHEX, RHOBTB1, RHOC, RIMKLB, RNASEL, RNF11, RNF130, RNF213, RNF32, RNF41, ROBO1, ROR1, ROR2, RPL39L, RRAS2, RSPH1, RSPO1, RTN4R, RUNX1, RXRA, S100A6, S1PR1, SAMD14, SAMD4A, SATB1, SC5D, SCARB1, SCFD2, SCGB1C1, SCIMP, SCML1, SCN3A, SCN9A, SCPEP1, SEC14L5, SEMA3D, SEPTIN5, SEPTIN9, SERF2, SERINC4, SERINC5, SERP1, SERP2, SERPINB6, SERPINH1, SFMBT1, SFR1, SGMS2, SGPP1, SGPP2, SH2B3, SH3BP5, SH3RF1, SH3TC2, SIK1, SIMC1, SIPA1, SIRPD, SIRT4, SKAP1, SLC16A5, SLC16A6, SLC18B1, SLC19A1, SLC19A2, SLC22A15, SLC22A23, SLC22A31, SLC24A3, SLC25A25, SLC26A2, SLC2A14, SLC2A3, SLC2A5, SLC35B2, SLC35E3, SLC35G2, SLC38A11, SLC39A3, SLC40A1, SLC44A1, SLC45A3, SLC4A7, SLC5A6, SLC60A2, SLC6A4, SLC7A5, SLC8A3, SMAD3, SMAGP, SMOX, SMYD4, SNCA, SNED1, SNRPC, SNTA1, SNTB1, SNTG2, SNX18, SNX22, SNX29, SOBP, SOCS3, SOX4, SOX5, SPACA6, SPAG8, SPARC, SPATA6, SPATS2L, SPIN3, SPINK2, SPOCD1, SPOCK2, SPRED1, SPRY1, SPRY2, SPSB1, SPTB, SPX, SSPN, ST6GALNAC3, STAMBPL1, STEAP1, STK17B, STK33, STON2, STRADB, SVIL, SYNE2, SYNPO, SYTL4, TAGLN2, TAL1, TAMALIN, TANC2, TASL, TAX1BP3, TBC1D1, TBC1D16, TBC1D8B, TBXAS1, TCAF1, TCEAL3, TCEAL5, TCEAL6, TCF4, TCFL5, TCTN1, TEAD2, TEFM, TES, TESC, TFEC, TFPI, TGFB1, THRA, TIAM2, TIGD6, TIGIT, TIMM22, TIMP2, TK2, TLE4, TLN1, TMBIM1, TMCC2, TMEM140, TMEM156, TMEM158, TMEM163, TMEM40, TMLHE, TNFAIP8, TNFRSF17, TNFSF4, TNNC2, TNS1, TOP1MT, TOR1AIP2, TOX2, TP53I3, TP53INP1, TP53TG3, TP63, TPST1, TRAF1, TRAM2, TRAPPC2L, TRAPPC3L, TREML1, TRERF1, TRIB1, TRIB2, TRIM58, TRIM7, TRIO, TRIQK, TSC22D1, TSPAN13, TSPAN14, TSPAN18, TSPAN33, TSPAN9, TSPYL5, TST, TSTD3P, TTC28, TTC39B, TTC39C, TTC7B, TTF2, TUBA3C, TUBA4A, TUBA8, TUBB1, TUBB4A, TUBB6, TULP3, TUSC1, TXLNB, U2AF2, UACA, UBA7, UBASH3B, UBR4, UGCG, UQCC6, USF3, USP21, USP51, USP53, UST, UTS2B, VAMP1, VASN, VAV3, VCL, VEGFC, VIL1, VMP1, VOPP1, VPS37B, VSIG10, VSIR, VWF, WASF3, WDFY2, WDR11, WDR91, WEE1, WIPF1, WNT10A, WNT3, WSB2, XK, XKRX, YBX3, YPEL5, ZBTB16, ZBTB32, ZBTB38, ZBTB6, ZC3HAV1L, ZCCHC18, ZDHHC14, ZFAND6, ZFP14, ZFP64, ZFP82, ZFTA, ZKSCAN7, ZMIZ1, ZMYND11, ZNF101, ZNF107, ZNF140, ZNF157, ZNF177, ZNF185, ZNF2, ZNF208, ZNF226, ZNF300, ZNF302, ZNF331, ZNF347, ZNF358, ZNF37A, ZNF382, ZNF429, ZNF433, ZNF44, ZNF441, ZNF469, ZNF510, ZNF516, ZNF521, ZNF577, ZNF594, ZNF606, ZNF610, ZNF611, ZNF613, ZNF618, ZNF625, ZNF628, ZNF678, ZNF711, ZNF765, ZNF879

Column: pone.0109533.s013.xls-Table_S10-Unnamed_11
Caption: at ±0.4 (Figure 3; the R-coefficients for all the IL-4 targets are shown in **Table S10**)  Effects of an NFκB activation inhibitor on the response of the IL-4 upregulated targets in a CLL patient (CLL01, Zap70 positive). (XLS)  Click here for additional data file
Genes (156): ABCC8, ADAP2, AKAP4, ALOX5, ANKRD33B, AP1B1, AQP11, ARHGAP18, ARHGEF17, ATP2B1, ATPAF1, AUH, BCL6, BDH2, BLOC1S6, C12orf76, C19orf33, C3orf18, CABIN1, CARD9, CASP3, CCL17, CCR2, CD200R1, CD79B, CD83, CDC45, CDH1, CEP68, CFAP251, CHSY1, CIITA, CISH, CLCN5, CLDN1, CLEC4A, DACT3, DIPK1A, DNAAF11, DOCK10, EIF2AK4, ENPP1, EVI2A, FCRL2, FRY, GAS6, GCSAM, GFI1, GIT2, GNG2, GNG8, HEMK1, HIPK2, HOMER2, HS3ST1, HSBP1L1, HYCC1, ICAM1, IL2RA, IL4I1, IL4R, INSM1, JMJD1C, KIF15, LILRB1, LILRB2, LIX1, LNPEP, LRP4, LRRFIP1, LRRN1, LY75, MELTF, MFSD12, MGAT1, MGME1, MKNK1, MOB3C, MS4A1, MTCL1, MYO5C, NABP1, NCF2, NECAP2, NETO1, NFIL3, NFKBIZ, NGEF, NR4A3, OCEL1, ORC6, PALLD, PCED1B, PFKFB2, PFKP, PHEX, PHF20L1, PLD6, PLEK2, POU2AF1, POU2AF3, PPFIA3, PPM1K, PRDM15, QSOX1, RAB30, RASL10A, RGS11, RMI2, RNF125, RNF19A, RPS6KA2, SCN4A, SERP1, SGSH, SIGLEC10, SLA, SLC24A3, SLC26A11, SLC30A4, SLC37A3, SLC39A8, SLC41A1, SLC47A1, SLC5A12, SNX8, SOCS1, SPAG1, SPINT2, SREBF1, ST8SIA4, STAMBPL1, STK17B, SUSD2, TBC1D8, TBXAS1, TESMIN, TLR10, TLR7, TMEM273, TMEM71, TMTC4, TREML2, TRPM4, VDR, VMP1, VSIG10L, WDFY4, WNT11, WNT5B, XBP1, ZBTB8A, ZC3HAV1L, ZNF107, ZNF443, ZNF680

Column: pone.0109533.s012.xls-Table_S9-Unnamed_1
Caption: was downregulated by cell culture, but their levels were stabilized by IL-4 in NBC (**Table S9**)  Genes expression changes induced by culture counteracted by IL-4 in NBC. (XLS)  Click here for additional data file
Genes (38): ADARB1, CAMK2D, CARD9, CLEC4G, CNN3, DUSP6, FCER1A, FCER2, FGL2, FXYD7, GFOD1, GNG4, GPR155, HOPX, HRK, HSBP1L1, IKZF1, INAFM2, ITGA4, JAK2, JCHAIN, LAIR1, LDLRAD4, LILRA1, MACF1, MYZAP, NDN, NKX6-3, NSUN7, PLXDC1, PPP1R14A, PTGER2, PTGIR, RIPK2, RNF125, RSPO1, ST6GALNAC3, TBXAS1

Column: pone.0109533.s007.xls-Table_S4-Unnamed_1
Caption: 44 downregulated; Table S3, and 146 non-redundant entities in NBC (133 up, 13 down; **Table S4**)  IL-4 targets in NBC and comparison of their responses with those in CLL. (XLS)  Click here for additional data file
Genes (120): ABCA1, AMIGO2, ANKRD33B, AP1B1, APBB2, APOL6, ARHGEF17, AUH, BCL6, BDH2, BLOC1S6, BMAL2, CASK, CCDC126, CCL17, CCN2, CCR2, CDC45, CDH1, CEP68, CHSY1, CISH, CLCN5, CLEC4A, CYSLTR1, DACT3, DDX50, DIPK1A, DIPK1B, DLST, DNAH7, DOCK10, ENPP1, EVI2A, FCGBP, GABRA3, GAS6, GCSAM, GFI1, GIT2, GNG8, GPA33, HDIP1, HIPK2, HOMER2, HRH1, HS3ST1, HSBP1L1, HYCC1, ICAM1, IGSF3, IL2RA, IL4I1, IL4R, JMJD1C, KIF15, KLRK1, KMO, LAPTM5, LIX1, LNPEP, LRP4, LRRC32, LRRFIP1, LY75, MACROD2, MAOA, MAPK14, MELTF, MGAT1, MKNK1, MOB3C, MTCL1, NETO1, NFIL3, NIPA1, ORC6, OTUD6B, PALLD, PALM2AKAP2, PCED1B, PEG10, PHEX, PHF20L1, PPM1K, QSOX1, RAB3B, RASL10A, RGS2, RNF19A, RNF34, RPS6KA5, RRAGD, SCN4A, SLA, SLC26A11, SLC26A4, SLC2A5, SLC30A4, SLC37A3, SLC39A8, SNX8, SOAT1, SOCS1, SPAG1, SPINT2, SREBF1, ST8SIA4, TAMALIN, TBC1D8, TGM2, TLR7, TMEM71, TREML2, VDR, VMP1, WDFY4, XBP1, ZBTB8A, ZNF443

Column: pone.0109533.s011.xls-Table_S8-Unnamed_1
Caption: were upregulated by cell culture but recovered their baseline levels by IL-4 in CLL (**Table S8**)  Gene expression changes induced by culture counteracted by IL-4 in CLL. (XLS)  Click here for additional data file
Genes (16): ARRDC2, CAMKK1, CCDC171, CD1B, CD302, COL9A3, CRYM, ESR2, FCER2, FCRL1, GALNT14, GPR155, H4C1, HIVEP3, IKZF3, LY9

Column: pone.0109533.s010.xls-Table_S7-Unnamed_1
Caption: that persisted in the presence of IL-4 in CLL (Table S6) and in NBC (**Table S7**)  Gene expression changes induced by culture not counteracted by IL-4 in NBC. (XLS)  Click here for additional data file
Genes (1563): AARS1, AASDHPPT, ABCA3, ABCA7, ABCC3, ABCD3, ABHD17B, ABL1, ABLIM2, ABLIM3, ABTB2, ACAP1, ACAT2, ACOT13, ACOX1, ACOX3, ACP5, ACRBP, ACSM1, ACTL6A, ACTN1, ADA, ADAMDEC1, ADARB1, ADD3, ADGRG1, ADGRG5, ADM, ADO, ADRA1B, ADRA2A, ADTRP, AEN, AGAP1, AGFG1, AGGF1, AHI1, AHNAK, AHRR, AICDA, AIF1, AIFM3, AIMP2, AIRIM, AK2, AK4, AK5, AK6, AKAP19, AKT3, ALG1, ALG10, ALG10B, ALG13, ALOX12, AMMECR1L, AMZ1, ANK1, ANKFY1, ANKRD42, ANKRD46, ANKRD55, ANKRD9, ANO6, AP1S3, AP3B1, APOBEC3A, APOBEC3G, AQP10, AQR, AREG, ARHGAP18, ARHGAP25, ARHGAP31, ARHGAP42, ARHGAP6, ARHGEF18, ARHGEF40, ARID5B, ARL11, ARL13B, ARL4A, ARL4C, ARL4D, ARMC8, ARMC9, ARMH1, ARMH3, ARPC1B, ARRB1, ARRDC4, ASAP2, ASF1A, ASGR1, ASGR2, ASRGL1, ATG2B, ATG4C, ATL1, ATP11C, ATP13A3, ATP6V1A, ATP6V1C1, ATP6V1C2, ATP9A, ATPSCKMT, AUTS2, AVIL, AVPI1, AVPR1A, B4GALT5, BACE1, BAG4, BAMBI, BATF, BBIP1, BBS10, BBS12, BBS7, BCAR3, BCAT1, BCCIP, BCDIN3D, BCKDHB, BCLAF1, BCOR, BET1, BFAR, BFSP1, BIN1, BIN2, BIRC3, BIRC5, BKGD, BMF, BMP6, BOLA1, BTBD7, BUB1, BUB1B, BUB3, BYSL, C11orf21, C11orf96, C12orf60, C12orf75, C14orf119, C19orf33, C1GALT1C1, C1orf162, C1orf74, C2CD3, C2orf42, C3, C5orf34, C7orf25, C8orf33, C9orf40, C9orf72, CABLES1, CABP5, CABYR, CACNA2D3, CALD1, CALM1, CAMSAP1, CAPN1, CAPN2, CARD11, CARD19, CARNS1, CASK, CAT, CATSPER1, CAVIN2, CBLL1, CBR4, CBS, CBX4, CBY1, CCDC121, CCDC127, CCDC142, CCDC51, CCDC6, CCDC71L, CCDC74B, CCDC9B, CCL22, CCNB1, CCND3, CCNE1, CCNL1, CCR6, CCR7, CCRL2, CCT4, CCT5, CD109, CD160, CD1A, CD1C, CD1D, CD274, CD33, CD36, CD48, CD55, CD58, CD69, CD74, CD80, CD9, CDC14C, CDC25B, CDC37L1, CDC42, CDC42EP3, CDK4, CDKL3, CDKN1B, CDKN1C, CDKN2D, CDT1, CEBPD, CENPQ, CEP162, CEP19, CEP43, CEP76, CETN3, CFAP184, CFAP251, CFAP53, CFD, CFH, CH25H, CHD7, CHI3L2, CHMP1B, CHRNA10, CHRNA5, CHRNA6, CHST11, CHST15, CIITA, CIP2A, CIRBP, CITED4, CLBA1, CLCC1, CLDN23, CLDN5, CLEC10A, CLEC1B, CLEC2D, CLN5, CLPX, CLTC, CLU, CMSS1, CMTM5, CMTR2, CNN2, CNOT9, CNR1, CNST, CNTNAP2, COA3, COA6, COG2, COL13A1, COL9A3, COPB2, COPRS, COQ3, COQ7, COQ9, CORO1C, CPNE5, CPNE8, CPSF2, CPVL, CR1, CR1L, CRACD, CREBZF, CREM, CRIP2, CRIPT, CRNKL1, CRYGS, CRYL1, CRYZL1, CSGALNACT1, CSRNP1, CST3, CST5, CSTA, CSTB, CSTF2, CSTF2T, CTDSPL, CTNNBIP1, CTSA, CTSW, CTTN, CTTNBP2NL, CX3CL1, CYB561A3, CYCS, CYSTM1, DAB2, DARS2, DBN1, DBT, DCAF7, DCLRE1C, DCP1B, DCPH1, DDIT4, DDX17, DDX18, DEF8, DESI2, DGKG, DHFR2, DHRS7B, DIDO1, DISC1, DLL1, DMD, DNAAF10, DNAAF2, DNAAF4, DNAJB1, DNAJB9, DNAJC24, DNAJC30, DNAL1, DNASE1L3, DND1, DNM3, DOCK4, DOCK8, DOK2, DOP1B, DPF3, DPM3, DPY19L3, DPYSL2, DRC10, DRICH1, DSC1, DTWD1, DUSP1, DUSP2, DUSP5, DYNC1I2, DYNC2H1, DYNC2LI1, DYNLL2, DYNLRB2, E2F2, E2F6, EAF2, EARS2, EBF1, EBI3, EBNA1BP2, ECPAS, EDC3, EDN1, EDRF1, EEF2KMT, EEPD1, EFHC2, EGF, EGLN3, EGR2, EGR3, EGR4, EHD3, EHMT1, EID2B, EIF2S1, EIF3J, EIF4G3, EIF5, EIF5B, ELAC1, ELK3, ELL3, ELMOD2, ELOVL7, ENAH, ENC1, ENDOD1, ENKD1, ENTPD7, EPB41L4B, EPM2AIP1, ERCC4, ERCC6, ERGIC2, ERLIN1, ERLN, ERO1B, ERP44, ESAM, ESPL1, ESR2, ETNK1, ETV3, EXOSC3, EXT1, EYA3, EZR, F12, F13A1, F8, FA2H, FAAH2, FABP5, FADD, FAIM, FAM117B, FAM153A, FAM161A, FAM20B, FAM32A, FAM50B, FAM86B2, FANCF, FAXDC2, FBLN2, FBXO22, FBXO33, FCGR2A, FCGR2B, FCGR3A, FCGR3B, FCHSD2, FCN1, FCN2, FCRL1, FCRL4, FCRL5, FCRLA, FEM1B, FEM1C, FERRY3, FGF7, FGFBP3, FGR, FHL1, FHL2, FKBP1B, FKBP5, FLCN, FLNA, FLNB, FLT3, FMNL3, FNTA, FOS, FOSB, FOXD4, FPGT, FRAT1, FSTL1, FUBP1, FUCA1, FXR1, G3BP2, GADD45A, GALNT2, GAMT, GART, GAS2L1, GASK1B, GATA1, GCLM, GEM, GEMIN6, GFI1B, GGTA1, GIN1, GINS2, GK, GLA, GLMN, GLT1D1, GLUL, GLYATL1, GMPR, GNAQ, GNAZ, GNB5, GNL1, GNPDA1, GNPDA2, GOLGB1, GOLPH3L, GON7, GOT1, GP1BA, GP1BB, GP9, GPALPP1, GPATCH2L, GPM6B, GPN3, GPNMB, GPR150, GPR160, GPR18, GPR183, GPR65, GPX1, GRAP2, GRB14, GRK2, GRK6, GRPEL1, GSK3B, GSKIP, GSTP1, GTF2E1, GTF2H1, GTF2IRD1, GTF3C4, GUCD1, GUCY1B1, GUCY2C, GXYLT1, GYPC, GZF1, GZMH, H2AC11, H2AC12, H2AC15, H2AC17, H2AC19, H2AC25, H2AC6, H2AC7, H2AJ, H2BC21, H3C2, HACD3, HACD4, HAUS2, HAUS3, HBP1, HCST, HDAC9, HEATR1, HECA, HECTD2, HERC4, HES1, HGD, HGSNAT, HK3, HLA-G, HMGCL, HMGCR, HMMR, HNRNPA0, HOMEZ, HPDL, HPS1, HSPA13, HSPA1A, HSPA4, HSPH1, HUS1B, IARS1, ICAM3, ICE2, ID1, IFI30, IFIH1, IFT57, IGF2BP2, IGFBP2, IGFBP7, IGIP, IL6, IMPA2, INF2, INPP5A, INTS2, INTS6, IQCC, IQSEC1, IRF4, IRF5, IRF9, IRS2, ISCA1, ISY1, ITGA2B, ITGA7, ITGAM, ITGB2, ITGB3, ITGB5, ITM2C, ITPKB, IVD, JAM3, JMY, JRK, JRKL, JUN, JUNB, JUND, KALRN, KBTBD3, KBTBD6, KBTBD7, KCMF1, KCND3, KCNE3, KCNH2, KCNH8, KCNK17, KCNMB1, KCNQ1, KCNRG, KDM4C, KHDC4, KIAA0232, KIF13A, KIF16B, KIF20B, KIF21B, KIF26B, KIF3C, KIFBP, KLF11, KLF2, KLF3, KLF4, KLF5, KLF6, KLF9, KLHDC10, KLHL15, KLHL6, KLHL7, KLHL9, KMT2A, KMT5B, KNL1, KNOP1, KNSTRN, KRAS, KRCC1, KRT2, KRT86, L3MBTL1, LACC1, LACTB2, LAMB2, LAMP3, LAMP5, LARP4, LCA5, LCMT2, LCORL, LDLRAP1, LEAP2, LEO1, LGALS12, LGALS2, LGALS3, LGALS9, LGALS9C, LGALSL, LIG4, LILRA5, LIMK1, LIMS1, LIMS3, LIN9, LMBRD2, LMO2, LNX2, LPIN1, LPXN, LRIF1, LRRC1, LRRC25, LRRC70, LRRC8B, LRRIQ3, LRRK2, LRTOMT, LST1, LTBP1, LTK, LUC7L3, LURAP1L, LY9, LYPD3, LYRM9, LYSET, LYZ, M1AP, MAFG, MAGI2, MAGOHB, MAML2, MANEA, MANEAL, MAP2K6, MAP3K7CL, MAP9, MAPDA, MAPK13, MAPK1IP1L, MAPKAP1, MARCHF1, MARCHF2, MARCO, MARVELD1, MAT2B, MATN1, MAX, MCTS1, MCUB, MDM2, MED20, MED23, MED9, MEIS1, MET, METTL13, METTL18, METTL2B, METTL8, MFAP1, MFAP3L, MFSD8, MGARP, MGAT2, MGAT4A, MGAT5B, MGST2, MIA3, MINDY1, MINPP1, MITD1, MKKS, MLC1, MLLT11, MLYCD, MMACHC, MMD, MMP7, MMRN1, MOAP1, MOB3B, MORN4, MOSMO, MOSPD2, MPEG1, MPIG6B, MPL, MPP1, MPZL1, MRM1, MRPL35, MRPL39, MRPL50, MRPL51, MRPL58, MRPS10, MRPS14, MRPS16, MRPS17, MRPS18C, MRPS28, MRPS31, MS4A14, MS4A6A, MSANTD4, MSMO1, MSRB3, MTAP, MTERF1, MTERF2, MTERF3, MTG2, MTHFD1L, MTHFSD, MTIF3, MTMR10, MTMR11, MTMR12, MTNAP1, MTPN, MTRES1, MTREX, MTURN, MYADM, MYL9, MYLIP, MYLK, MYO1G, MYO5C, MYOM2, MYT1, NAA30, NAA50, NAB1, NABP1, NACC2, NAP1L5, NAPEPLD, NCBP1, NCR3, NCS1, NDST1, NDUFA8, NDUFAF1, NDUFAF4, NEMP1, NETO2, NEURL1, NEXN, NF1, NFE2, NFKB1, NFKBIE, NGLY1, NHLRC2, NIPAL3, NIPSNAP3B, NKD2, NLN, NLRP3, NMNAT1, NOC3L, NOL10, NOL4L, NOLC1, NOP10, NPLOC4, NPTX1, NPW, NR3C2, NRGN, NRM, NT5M, NUDCD1, NUDT13, NUDT9, NUP133, NUP42, NUP43, NUP62, ODR4, OGFOD1, OIP5, OLFML2A, OPHN1, ORC2, ORMDL2, OSBPL10, OSBPL5, OSCP1, OSER1, OSGEPL1, OTUD1, OXNAD1, OXR1, P2RX5, P2RY12, P3H2, P4HTM, PACS2, PACSIN1, PADI4, PAM, PANX1, PAPOLG, PAQR8, PARD3, PARM1, PARP11, PARP14, PARS2, PARVG, PBX1, PBX4, PCGF5, PCNX4, PCSK6, PCYT1B, PDCD2, PDCD2L, PDE2A, PDE3B, PDE4B, PDE4D, PDE7A, PDE8B, PDGFA, PDLIM1, PDLIM2, PDXK, PDZK1IP1, PEAK1, PEAR1, PELI1, PER1, PEX11A, PEX11B, PEX12, PFDN6, PFKFB2, PGAP1, PGBD2, PGK1, PGM3, PGPEP1, PGRMC1, PHACTR2, PHACTR3, PHAX, PHC3, PHF23, PHLDA1, PHTF2, PIEZO1, PIGM, PIGV, PIGX, PIP4K2A, PIR, PITPNC1, PITPNM2, PKP4, PLA2G12A, PLAC8, PLAU, PLBD1, PLCB2, PLCL2, PLD4, PLEKHB2, PLEKHG2, PLEKHG3, PLGLB1, PLK2, PLPP5, PLPP6, PLRG1, PLXNA1, PMEPA1, PMS2, PNOC, POLD3, POLH, POLR1G, POLR3K, PON2, POP1, POU2F1, PPAN, PPARGC1B, PPID, PPIG, PPIL1, PPM1J, PPM1K, PPME1, PPP1R10, PPP1R15A, PPP4R3B, PRAM1, PRDM1, PRDM4, PRDX1, PREPL, PRF1, PRKACB, PRKAR2B, PRKCB, PRKCZ, PROK2, PROS1, PROSER2, PRPF38A, PRR7, PRSS23, PRTFDC1, PRXL2C, PSAT1, PSMA5, PSMB2, PSMC3IP, PSMD1, PSME3, PSPC1, PSTPIP1, PTCRA, PTGDS, PTGER4, PTGR3, PTGS1, PTP4A1, PTP4A2, PTPN18, PTPN6, PTPRF, PTPRJ, PTPRK, PTPRO, PURA, PUS7, PUS7L, PXN, PYCARD, PYCR1, PYGL, PYM1, QPCT, QSER1, RAB10, RAB14, RAB22A, RAB24, RAB32, RAB37, RAB39B, RAB3D, RAB3IP, RABL2A, RABL3, RAC2, RACGAP1, RAD18, RAD23B, RAD50, RAE1, RALA, RAP1GAP2, RARS1, RASAL1, RASD1, RASGEF1B, RASSF4, RBBP6, RBIS, RBKS, RBM12B, RBM38, RBM4B, RBM8A, RBP7, RC3H2, RCAN3, RDX, RECK, RELB, REPS2, REV1, RFK, RFTN1, RFX2, RGL3, RGL4, RGS1, RGS6, RGS7, RHBDD1, RHEX, RHOBTB1, RHOC, RHOH, RHOT1, RIC3, RIMBP3, RIMOC1, RIPOR2, RLN2, RMI1, RMND1, RNASE2, RNASEL, RNASET2, RNF11, RNF121, RNF138, RNF139, RNF14, RNF141, RNF149, RNF34, ROPN1L, ROR1, RPF2, RPL27A, RPP25, RPP25L, RPS15A, RREB1, RRM2, RRP1, RRP1B, RSPRY1, RTN1, RTP4, RUNX1, RUSF1, S100A4, S1PR1, S1PR2, SAMD14, SAMHD1, SAMSN1, SAR1B, SAT1, SBDS, SC5D, SCD, SCGB1C1, SCML4, SDCBP, SDE2, SDR16C5, SDR42E1, SEC14L5, SEC23IP, SEC61A2, SEC62, SECTM1, SEL1L3, SELENOH, SELENOK, SELP, SEMA6A, SEMA7A, SEPTIN5, SERPINB9, SERTAD3, SESN3, SETD5, SETDB2, SETX, SEZ6L, SF3A3, SFPQ, SGO2, SGPP2, SH2B3, SH3BGRL2, SH3BP2, SH3BP5, SH3TC2, SHF, SIAE, SIGLEC7, SIK1, SIK3, SIKE1, SIPA1L1, SIRPA, SIRPG, SIRT4, SKIL, SLAMF7, SLC11A1, SLC16A3, SLC22A5, SLC23A3, SLC24A4, SLC25A12, SLC25A42, SLC26A2, SLC2A14, SLC2A3, SLC30A5, SLC30A7, SLC35A5, SLC35D1, SLC35D2, SLC35F5, SLC35G5, SLC39A3, SLC39A9, SLC40A1, SLC41A2, SLC43A3, SLC4A3, SLC60A2, SLC6A1, SLC6A4, SLC7A1, SLC7A11, SLC7A6OS, SLC8A1, SLC9A9, SLCO4A1, SLIT1, SMAD7, SMAGP, SMAP2, SMARCA5, SMC2, SMG1, SMIM13, SMOX, SMPD3, SMURF2, SMYD4, SNAI1, SNCA, SNED1, SNN, SNTB1, SNTG2, SON, SORBS1, SORT1, SOX4, SP3, SPACA6, SPAG16, SPAG8, SPARC, SPART, SPDYE1, SPECC1, SPINK1, SPINK2, SPN, SPOCD1, SPON2, SPTB, SPX, SQLE, SQSTM1, SRGN, SRSF1, SSBP1, SSBP4, SSH1, SSH2, STAM2, STARD8, STEAP1, STIM1, STK35, STK38L, STOM, STON1, STON2, STRBP, STT3A, STXBP4, SUB1, SULF2, SUSD1, SUSD4, SVIL, SWAP70, SYNCRIP, SYNE3, SYNPO, SYTL4, TAF1A, TAGAP, TAL1, TAPT1, TARS1, TASL, TBL2, TBXA2R, TCF25, TCFL5, TCTA, TCTN1, TDP1, TDRKH, TEFM, TENT5C, TFPI2, TGDS, TGFBI, TGM2, THAP2, THAP5, THAP6, THNSL1, TIGD6, TIMM8B, TIPE2, TKTL1, TKTL2, TLE1, TLR8, TMA16, TMC8, TMEM128, TMEM132A, TMEM158, TMEM161B, TMEM165, TMEM168, TMEM177, TMEM182, TMEM184C, TMEM186, TMEM217, TMEM272, TMEM40, TMEM41B, TMEM68, TMEM79, TMEM81, TMLHE, TMSB10, TMTC1, TMX4, TNF, TNFAIP1, TNFRSF18, TNFRSF4, TNFSF13B, TNFSF14, TNFSF4, TNNC2, TNNT1, TNS1, TNXB, TOB1, TOR1AIP2, TP53BP1, TP53INP2, TP53RK, TPCN2, TPM1, TPM3, TPST2, TRAF1, TREML1, TRIB2, TRIM10, TRIM13, TRIM58, TRMT13, TRMT1L, TRMT61B, TRNAU1AP, TRNT1, TRPM2, TSC22D1, TSC22D3, TSEN2, TSHZ2, TSLIG3A, TSN, TSPAN13, TSPAN14, TSPAN18, TSPAN2, TSPAN32, TSPYL5, TST, TTC16, TTC7B, TTC9C, TTN, TUBA1A, TUBA1C, TUBA3C, TUBA3D, TUBA4A, TUBA8, TUBB1, TUBB2A, TUBB4A, TXN, TXNDC9, TXNRD1, UACA, UBAP2L, UBASH3B, UBE2D3, UBE2J1, UBE2T, UBFD1, UBR4, UBTD2, UEVLD, UFSP2, UGDH, UMPS, UNC50, UPF3B, UPP1, UQCC6, USP36, USP37, USP47, USP7, UTP14C, UTP23, UTP6, VANGL1, VASN, VCAN, VCL, VEGFC, VIL1, VPS35, VSIR, VTA1, VWA8, VWF, WARS2, WASF3, WBP4, WDCP, WDHD1, WDR20, WDR3, WDR4, WDR5B, WDR73, WDR89, WDR90, XK, YAE1, YBX3, YIPF4, YIPF5, YPEL4, YPEL5, YWHAH, ZBED2, ZBED8, ZBED8L, ZBTB16, ZBTB24, ZBTB33, ZC3H10, ZCCHC2, ZCCHC9, ZDHHC13, ZFAND2A, ZFAND5, ZFHX2, ZFP14, ZFP36, ZFP36L1, ZFP36L2, ZFP82, ZKSCAN3, ZKSCAN4, ZKSCAN7, ZMYND8, ZNF100, ZNF112, ZNF132, ZNF140, ZNF160, ZNF17, ZNF175, ZNF177, ZNF180, ZNF181, ZNF185, ZNF189, ZNF2, ZNF200, ZNF202, ZNF217, ZNF223, ZNF226, ZNF232, ZNF234, ZNF239, ZNF248, ZNF257, ZNF28, ZNF284, ZNF285, ZNF287, ZNF30, ZNF302, ZNF304, ZNF318, ZNF320, ZNF322, ZNF331, ZNF33A, ZNF345, ZNF347, ZNF362, ZNF37A, ZNF382, ZNF394, ZNF397, ZNF420, ZNF425, ZNF436, ZNF441, ZNF442, ZNF449, ZNF485, ZNF501, ZNF507, ZNF510, ZNF516, ZNF540, ZNF547, ZNF552, ZNF557, ZNF563, ZNF564, ZNF566, ZNF572, ZNF573, ZNF584, ZNF585A, ZNF585B, ZNF586, ZNF594, ZNF610, ZNF613, ZNF616, ZNF618, ZNF628, ZNF646, ZNF649, ZNF669, ZNF671, ZNF681, ZNF691, ZNF696, ZNF70, ZNF738, ZNF772, ZNF778, ZNF780A, ZNF785, ZNF786, ZNF79, ZNF800, ZNF814, ZNF850, ZNF879, ZSCAN16, ZSCAN20, ZSCAN9, ZSWIM3
